Paper: PMC3380899
Gene lists read by software from the paper's tables and supplementary files (Rummagene). Names were converted to human gene symbols, whatever the organism studied; row order is not kept.

Column: pone.0038658.pdf-5-Unnamed_0
Genes (24): ANP32A ANXA2 C1QBP CACYBP CALR CCT2 CCT3 CCT4 CCT5 CCT7 CSE1L CYB5R3 DDX17 DDX39A DDX39B DDX3X DDX5 DHX9 EEF1A1 EEF1A2 EEF1D EEF2 HNRNPA0 HNRNPH1

Column: pone.0038658.pdf-5-Unnamed_1
Genes (30): DDX4 DDX5 DHX9 EEF1A1 EEF1A2 EEF1D EEF2 EIF3A EIF4A1 EIF4A2 EIF4A3 ENO1 EWSR1 FASN FKBP4 FLNA GAPDH GSTP1 HMGB1 HNRNPDL HNRNPH3 HNRNPK HNRNPL HNRNPM HNRNPU HSD17B10 HSP90AA1 HSP90AB1 NPM1 RACK1

Column: pone.0038658.pdf-5-Unnamed_3
Genes (23): GSTP1 HMGB1 HNRNPK HSD17B10 HSP90AA1 HSP90AB1 HSP90B1 HSPA5 HSPA8 HSPA9 IGF2BP1 KHDRBS1 MCM2 NPM1 NUCLEOLIN P4HB PABPC1 PABPC4 PABPN1 PRPF19 PTBP1 RACK1 SFPQ

Column: pone.0038658.pdf-5-Unnamed_4
Genes (28): NACA NPM1 NUCLEOLIN NUP210 P4HB PA2G4 PABPC1 PABPC4 PARP1 PCBP2 PCNA PDIA3 PHB1 PPP1CA PPP2CA PPP2CB PRDX1 PRDX3 PRDX6 PTBP1 RBM39 RPL14 RPL5 RPL7 RPS6 SRSF1 SRSF10 SRSF3

Column: pone.0038658.pdf-5-Log2_Insoluble
Genes (25): PPP1CA PRDX6 PRPF19 PRPH PTBP1 RBBP4 RPLP0 RPS3A RPS6 RUVBL2 SERBP1 SF3A3 SF3B3 SFN SFPQ SOD1 SRSF1 SRSF10 SRSF3 SRSF6 SRSF7 SRSF9 SSB STIP1 STOML2

Column: pone.0038658.pdf-5-Enrichment_SD
Genes (20): SRSF6 SRSF7 SRSF9 SSB STIP1 STOML2 TARDBP TUFM U2AF1 UBA1 VCP VIM XRCC5 XRCC6 YBX1 YWHAB YWHAE YWHAG YWHAQ YWHAZ

Column: pone.0038658.pdf-6-Unnamed_0
Genes (22): EIF4A1 EIF4A2 G3BP1 HSPA1L IGF2BP1 KHDRBS1 LONP1 PA2G4 PABPC1 PABPC4 PARP1 PRDX3 PSMA4 RAB15 RACK1 RBMX RBMXL2 TARDBP TMPO U2AF1 UBC VCP

Column: pone.0038658.s005.xls-S1_All_Quantified-Unnamed_3
Caption: two independent experiments. All proteins and quantified peptides for both experiments are provided in **Table S1**  Quantification of 585 proteins in both experimental replicates. All proteins quantified by light/heavy peptide ratio in both experimental replicates (insoluble/insoluble and insoluble/soluble experimental/standard light/heavy mixtures) are listed. Standard deviation across all quantified peptides of each protein is given along with the number of quantified peptides, and average signal to noise ratio of the quantified peptides for each of six light/heavy mixtures. Mean normalization factors for recentering population data are given on the darkened header row above each of the six log2(light/heavy) data columns.(XLS)  Click here for additional data file
Genes (405): ACLY ACTA1 ACTA2 ACTB ACTBL2 ACTC1 ACTG1 ACTG2 ACTN1 ACTN2 ACTN3 ACTN4 AGL AHCY AIFM1 ALB ALDH18A1 ALDOA ALDOC ANP32A ANXA2 ANXA5 ARHGDIA ATIC ATP5F1A ATP5F1B ATP5F1C ATP5PO BASP1 C1QBP CACYBP CALR CAND1 CANX CAP1 CAPZA1 CCT2 CCT3 CCT4 CCT5 CCT6A CCT7 CCT8 CHD4 CKB CLIC1 CLTC COPA CS CSE1L CYB5R3 DDX17 DDX21 DDX39A DDX3X DDX3Y DDX4 DDX5 DDX50 DES DHX15 DHX9 DKC1 DSP DYNC1H1 EEF1A1 EEF1A2 EEF1B2 EEF1D EEF1G EEF2 EIF3A EIF4A1 EIF4A2 EIF4A3 ELAVL1 ENO1 ENO2 ENO3 EPRS1 ETFA EWSR1 FASN FBL FKBP4 FLNA FUS G3BP1 GAPDH GAR1 GDI2 GFAP GLO1 GNA12 GNA13 GNB1 GNB2 GNB4 GOT2 GPI GSTP1 H1-0 H1-1 H1-10 H1-2 H1-3 H1-4 H1-5 H1-6 H2AC1 H2AC11 H2AC12 H2AC13 H2AC14 H2AC15 H2AC16 H2AC17 H2AC18 H2AC19 H2AC20 H2AC21 H2AC25 H2AC4 H2AC6 H2AC7 H2AC8 H2AJ H2AX H4C1 H4C11 H4C12 H4C13 H4C14 H4C15 H4C16 H4C2 H4C3 H4C4 H4C5 H4C6 H4C8 H4C9 HACD3 HADHB HAT1 HMGB1 HMGB2 HNRNPA0 HNRNPA1 HNRNPA1L2 HNRNPA2B1 HNRNPA3 HNRNPAB HNRNPC HNRNPCL1 HNRNPD HNRNPDL HNRNPF HNRNPH1 HNRNPH2 HNRNPH3 HNRNPK HNRNPL HNRNPM HNRNPR HNRNPU HP1BP3 HPRT1 HSD17B10 HSP90AA1 HSP90AB1 HSP90B1 HSPA1B HSPA1L HSPA2 HSPA4 HSPA5 HSPA6 HSPA8 HSPA9 HSPD1 HYOU1 IGF2BP1 ILF2 ILF3 IMMT IMPDH2 IQGAP1 KHDRBS1 KHSRP KPNA2 KPNB1 LBR LDHA LDHB LMNB1 LONP1 LRPPRC MACROH2A1 MARCKS MATR3 MCM2 MCM7 MDH1 MDH2 MYBBP1A MYH10 MYH11 MYH9 NACA NAP1L1 NASP NOLC1 NONO NOP56 NOP58 NPM1 NUCLEOLIN NUMA1 NUP210 OAT OLA1 P4HB PA2G4 PABPC1 PABPC3 PABPC4 PABPN1 PAICS PARP1 PCBP2 PCNA PDIA3 PDIA6 PGAM1 PGD PGK1 PGK2 PHB1 PHB2 PHGDH PKM PLS3 POTEE POTEF PPP1CA PPP2CA PPP2CB PRDX1 PRDX2 PRDX3 PRDX4 PRDX6 PRKCSH PRKDC PRPF19 PRPF8 PRPH PSAT1 PSMA4 PSMD3 PTBP1 PTBP2 RAB11A RAB11B RAB15 RAB5A RAB5B RAB5C RACK1 RAD50 RALY RALYL RAN RANBP1 RBBP4 RBBP7 RBM14 RBM39 RBMX RBMXL1 RBMXL2 RPA1 RPL10A RPL13 RPL13A RPL14 RPL3 RPL4 RPL5 RPL6 RPL7 RPL7A RPL8 RPLP0 RPN1 RPN2 RPS2 RPS27A RPS3 RPS3A RPS4X RPS4Y1 RPS4Y2 RPS6 RPS8 RPSA RSL1D1 RUVBL1 RUVBL2 SAFB SAFB2 SERBP1 SERPINH1 SET SF3A3 SF3B1 SF3B3 SFN SFPQ SHMT1 SHMT2 SLC25A1 SLC25A11 SLC25A3 SLC25A31 SLC25A4 SLC25A5 SLC25A6 SMC1A SNRNP200 SNRPB2 SOD1 SPTAN1 SPTBN1 SRM SRSF1 SRSF10 SRSF3 SRSF6 SRSF7 SRSF9 SSB SSRP1 STIP1 STOML2 STRBP SUMO2 SUMO3 SUMO4 SUPT16H TAF15 TALDO1 TARDBP TCP1 TECR TKT TMPO TOP2A TPI1 TPM1 TPM2 TPM3 TPM4 TRA2B TRAP1 TRIM28 TUBA1A TUBA1B TUBA1C TUBA3C TUBA3D TUBA3E TUBA4A TUBA8 TUBAL3 TUBB TUBB1 TUBB2A TUBB2B TUBB3 TUBB4B TUBB6 TUFM U2AF1 U2AF2 UBA1 UBA52 UBB UBC VCP VDAC1 VDAC2 VDAC3 VIM XRCC5 XRCC6 YARS1 YBX1 YWHAB YWHAE YWHAG YWHAH YWHAQ YWHAZ
